Paper: PMC6609509
Source: Rummagene, which extracts columns of genes from supplementary tables. Genes are given as human symbols even where the study used another organism, and not in the table's order.

Column: NIHMS1512779-supplement-Sup_Table_4.xlsx-SHANK3_ABI1-Unnamed_1
Caption: pathway, we integrated the two interactomes to generate a sub-network of actin-related proteins (Figure **4**)
Genes (31): ABL1, AKT2, BAIAP2, BRK1, BSN, CRK, CRKL, CTTN, CYFIP2, DLGAP4, DNM2, FYN, GRB2, HNRNPK, MAPK1, MBP, MTTP, NCK1, NCKAP1, PIK3R1, PLCG1, SHANK2, SHANK3, SLC25A23, SLC2A4, SPTAN1, SRC, SYNJ1, UBC, WASF1, YWHAB

Column: NIHMS1512779-supplement-Sup_Table_2.xlsx-SHANK3-Unnamed_1
Caption: resulted in a more comprehensive Shank3 interactome consisting of 793 proteins (see Methods and **Supplementary Table 2**)
Genes (780): ABCB5, ABCC2, ABCD4, ABCF1, ABI1, ABI2, ABL1, ACACA, ACAD8, ACAT1, ACLY, ACOT13, ACOT9, ACSBG1, ACSL6, ACTG1, ACTN1, ACTN2, ACTN4, ACTR2, ACTR3, ACTR3B, ADAM23, ADCY5, ADD1, ADGRL1, AFG3L2, AGAP2, AHCYL1, AHSA1, AK1, AKAP5, AKR1A1, AKT2, ALB, ALDH1A1, ALDH1B1, ALDH5A1, ALDOA, ALDOC, AMPH, ANK2, ANK3, ANKRD35, ANKRD63, ANKS1B, AP2M1, AP3B2, AP3M2, APBA1, APEX1, APOO, APP, ARF1, ARF6, ARHGAP19, ARHGAP31, ARHGAP32, ARHGAP33, ARHGAP44, ARHGEF2, ARHGEF7, ARL8B, ARMC1, ARPC1A, ARPC2, ARPC3, ARPC4, ARPC5, ARPC5L, ASAP2, ASPSCR1, ATAD3A, ATAD3B, ATN1, ATP1A1, ATP1B1, ATP2A1, ATP2A2, ATP5ME, ATP5MF, ATP5MG, ATP5MJ, ATP5PB, ATP5PD, ATP5PO, ATP6V0D1, ATP6V1C1, ATP6V1D, ATP6V1G2, AUH, BAIAP2, BAIAP2L1, BCAN, BDH1, BIN1, BPHL, BPIFA1, BPNT1, BRD1, BRK1, BSN, C1QBP, CA10, CADPS, CALCOCO1, CAMK2B, CAMKV, CAND1, CANX, CAP1, CAPZA2, CAPZB, CBR1, CBR3, CCDC171, CCDC88A, CCR5, CCT3, CCT4, CCT7, CCT8, CDC42, CDC42BPB, CDIPT, CENPL, CEP72, CIBAR1, CIBAR2, CIT, CKAP5, CKB, CKMT1B, CLDN3, CLTA, CLU, CNKSR2, CNP, CNRIP1, CNTN1, COPB1, COPS5, COPS6, COQ5, CORO2B, COX4I1, COX5A, COX6C, COXFA4, CPAP, CPNE4, CRAT, CRB1, CRELD1, CRK, CRKL, CRMP1, CRYAB, CRYM, CSHL1, CSNK1D, CSNK2A1, CSNK2A2, CSNK2B, CSPG5, CSRP1, CTBP1, CTNND2, CTSB, CTSD, CTTN, CTTNBP2, CUL3, CYB5R3, CYB5R4, CYC1, CYCS, CYFIP2, CYLD, CYP39A1, CYP51A1, CYTH1, CYTH2, CYTH3, CYTIP, DBNL, DCLK1, DCTN1, DCTN2, DDAH1, DDB1, DDOST, DDX17, DDX3X, DDX3Y, DGKI, DHRS1, DICER1, DIRAS2, DLG3, DLG4, DLGAP1, DLGAP2, DLGAP3, DLGAP4, DMXL2, DNAH8, DNAJA2, DNAJA3, DNAJC6, DNM1L, DNM2, DOCK3, DPYSL2, DPYSL3, DPYSL4, DPYSL5, DSTN, DUSP3, DYNLL2, EEF1A1, EEF1A2, EEF1D, EEF1G, EFEMP1, EFEMP2, EFHD2, EID1, EIF4A2, ELAVL1, EMC2, ENO2, EPB41L1, EPRS1, ERBIN, ERI3, ERLIN1, ERLIN2, ETFA, EXOG, EZR, FAM13A, FAT2, FBXL16, FBXO7, FCGBP, FGF12, FIGNL1, FKBP8, FLNA, FLNB, FLOT1, FRMPD4, FRS3, FRYL, FSCN1, FUS, FYN, GALC, GAPDH, GDAP1, GDNF, GFRA1, GIT1, GNA11, GNAI3, GNAL, GNAO1, GNAQ, GNAZ, GNB2, GNB5, GNG7, GOT1, GPC1, GPD2, GPM6B, GPR162, GPR37L1, GPS1, GPX4, GRB2, GRHL2, GRIA2, GRIN1, GRM3, GRM5, GRN, GSK3B, GSTM1, GSTM5, GSTP1, GSTZ1, GTPBP4, H2AZ2, H2BC11, H2BC12, H2BC13, H2BC14, H2BC15, H2BC17, H2BC18, H2BC21, H2BC3, H2BC5, H2BC9, H4C8, HADH, HADHA, HAGH, HARS1, HDHD3, HECW1, HGS, HIBCH, HNRNPA0, HNRNPA1, HNRNPA2B1, HNRNPC, HNRNPD, HNRNPH1, HNRNPH2, HNRNPK, HNRNPU, HOMER1, HOMER2, HOMER3, HRAS, HSD17B10, HSD17B4, HSDL1, HSP90AB1, HSP90B1, HSPA1A, HSPA1B, HSPA4, HSPA4L, HSPA5, HSPA9, IARS2, ICA1, ICAM5, IDH2, IDH3A, IDH3G, IGSF9, IMPA1, INA, INSRR, IQSEC1, IQSEC2, ITGBL1, ITM2C, ITPKA, ITPR1, ITSN1, JAG2, JCAD, KCNA2, KCNA3, KCNAB2, KCNQ5, KCP, KCTD12, KCTD16, KHDRBS1, KHDRBS3, KIAA0232, KIAA0513, KIF21A, KIF2A, KIF5C, KIF6, KPNB1, KRTAP5-3, LAMC1, LANCL2, LASP1, LDHA, LGI1, LINGO1, LRP10, LRRC7, LRRC73, LTBP3, LTBP4, LZTS2, LZTS3, MADD, MAOA, MAP1A, MAP1LC3A, MAP1LC3B, MAPK1, MAPK15, MAPRE1, MAPRE2, MAPT, MBIP, MBOAT7, MBP, MCCC1, MCRS1, MCU, MDH2, ME3, MEGF10, MEGF11, MEGF6, MGST3, MICAL3, MIPOL1, MLF2, MPC1, MPC2, MPST, MRM3, MRPL40, MSN, MT-ATP8, MT-CO2, MT-ND1, MT-ND3, MT-ND6, MTCH2, MTTP, MTX1, MYH10, MYL12B, MYO1D, MYO5B, N4BP3, NAP1L1, NAPA, NAPB, NBEA, NCAM1, NCAN, NCDN, NCK1, NCKAP1, NCKIPSD, NCOA1, NDUFA1, NDUFA10, NDUFA11, NDUFA12, NDUFA2, NDUFA5, NDUFA6, NDUFA7, NDUFA8, NDUFA9, NDUFB10, NDUFB2, NDUFB4, NDUFB7, NDUFB8, NDUFB9, NDUFS2, NDUFS6, NDUFS7, NDUFS8, NDUFV1, NEBL, NECAB2, NECAP1, NEFH, NEFL, NEFM, NELL2, NES, NF1, NFASC, NGEF, NGRN, NIPSNAP1, NIPSNAP2, NLGN1, NLGN2, NOP56, NOTCH1, NOTCH2, NOTCH3, NPHP4, NPTN, NR1D1, NRBF2, NRXN2, NRXN3, NT5DC3, NUB1, NUP214, NWD2, OCIAD2, OSBPL8, OTUB1, OVOL1, OXR1, P3H2, PACSIN1, PAFAH1B1, PARK7, PAX6, PCBP1, PCCB, PDCD6, PDE10A, PDE1B, PDE2A, PDGFRB, PDHB, PDIA3, PDK3, PDXP, PFKL, PFKM, PFN1, PFN2, PGAM1, PGD, PGK1, PGM2L1, PHACTR1, PHB2, PHF12, PHLDB1, PHYHIP, PHYHIPL, PI4KA, PICK1, PIK3R1, PIP5K1C, PITPNA, PKP3, PLCB1, PLCG1, PLD3, PLEKHA4, PLXNB1, POLR3B, PPHLN1, PPP1CA, PPP1CB, PPP1CC, PPP1R13L, PPP1R9A, PPP1R9B, PPP2R3B, PPP3CA, PRDX1, PRDX4, PRKACA, PRKACB, PRKAR2B, PRKDC, PRMT2, PRNP, PRODH, PRSS1, PRSS3, PSMD2, PSMD3, PSMD4, PSMD6, PTCH1, PTDSS1, PTGES3, PTPRS, PTPRZ1, PURA, PURB, PYGB, QSOX1, RAB10, RAB18, RAB1A, RAB21, RAB2A, RAB34, RAB35, RAB39A, RAB3A, RAB3C, RAB3D, RAB4B, RAB5A, RAB5C, RAB6A, RAB7A, RAC1, RAC3, RALB, RAN, RAP1A, RAP1B, RAP2B, RAPGEF2, RASSF7, RBM5, RDX, RET, RGS6, RGS7, RGS9, RIMS1, RIPOR1, ROGDI, RP1, RPA1, RPAP1, RPL12, RPL14, RPL22, RPL3, RPN1, RPS16, RPS3, RPS6KA2, RPS6KA3, RPS7, RPS8, RTN3, RUFY2, RUNDC3A, SAMM50, SBF1, SCN2A, SCYL3, SDHA, SDHB, SDHD, SDR39U1, SECISBP2, SETD2, SFXN1, SFXN3, SFXN5, SH3GL2, SH3GL3, SHANK1, SHANK2, SHANK3, SHARPIN, SHISA7, SIPA1, SIPA1L1, SIRT2, SLC12A5, SLC12A6, SLC1A2, SLC1A3, SLC25A1, SLC25A11, SLC25A13, SLC25A22, SLC25A23, SLC25A27, SLC25A3, SLC25A4, SLC25A5, SLC2A1, SLC2A3, SLC2A4, SLC48A1, SLC6A1, SLC6A3, SLK, SMPD3, SNAP91, SND1, SNRPN, SNX2, SOD2, SORBS2, SORBS3, SPACA3, SPAG5, SPATA2L, SPTAN1, SPTB, SPTBN1, SPTBN2, SPTBN4, SRC, SRPK2, SRRM2, SRSF9, STK32C, STRN4, STX1A, STX1B, SUCLA2, SUCLG1, SV2A, SV2B, SYNGAP1, SYNGR1, SYNGR3, SYNJ1, SYNPO, SYP, SYT5, TAF4B, TAGLN3, TAMALIN, TAMM41, TANC2, TAOK1, TAOK3, TCF25, TCP1, TDRD7, TECR, TEX2, TFIP11, THRAP3, TIMM22, TIMM50, TMEM11, TMEM126A, TMEM14C, TMEM256, TMPRSS13, TMX2, TNIP2, TNR, TOMM22, TOMM40, TOMM70, TOP1, TRAF3, TRAP1, TRIM27, TRIM9, TRIO, TRIP10, TRRAP, TSG101, TUBA1A, TUBA1B, TUBA1C, TUBAL3, TUBB2B, TUBB4A, TUBB6, TUFM, TWF1, UBA1, UBC, UBE2M, UBXN6, UCHL1, UNC13A, UQCR11, UQCRC1, UQCRFS1, USP5, USP8, USP9X, VAMP2, VAPB, VAT1, VDAC1, VDAC2, VIM, VPS18, VPS26B, VPS35, VTA1, WARS1, WASF1, WDR37, WDR48, WWP1, YWHAB, YWHAE, YWHAH, YWHAZ, ZCCHC2

Column: NIHMS1512779-supplement-Sup_Table_3.xlsx-ABI1-Unnamed_1
Caption: used to build Shank3 interactome to build an ABI1 interactome consisting of 151 proteins (**Supplementary Table 3**)
Genes (145): ABL1, ABL2, AKT1, AKT2, AKT3, APBB1, BAIAP2, BBLN, BRK1, BSN, CACNA1A, CAMK2A, CBL, CBLB, CBLC, CCDC22, CCDC42, CDC123, CDK6, CENPF, CRK, CRKL, CTTN, CYFIP1, CYFIP2, DIAPH1, DIAPH2, DIAPH3, DLGAP4, DNM2, DST, DTNA, DTNB, ENAH, EPS8, EPS8L1, EPS8L2, EPS8L3, EVL, FER, FES, FGR, FNBP1, FRK, FXR1, FYN, GAS7, GRB10, GRB2, HCK, HGF, HNRNPK, HS6ST1, HS6ST2, HS6ST3, HSPA8, INPPL1, ITGA4, ITGB1, ITK, KIAA0408, KIAA1217, KTN1, LCK, LDB3, LYN, MAPK1, MAPK3, MAX, MBP, MINK1, MRFAP1, MRFAP1L1, MTTP, MYC, NAPSA, NCF1, NCK1, NCK2, NCKAP1, NCKAP1L, NEB, NIN, NRF1, PACSIN2, PAK2, PDLIM5, PDLIM7, PHETA1, PIK3R1, PIK3R2, PIK3R3, PLCG1, PREX1, PRKAA1, PRPF40A, PRRC2A, PTPN11, RAPSN, RASA1, RBM3, RMC1, RYK, SHANK2, SHANK3, SHC2, SLC25A23, SLC25A25, SLC2A4, SOCS7, SORBS1, SOS1, SOS2, SPTA1, SPTAN1, SRC, SRP68, SRRM1, STX4, SYNE2, SYNJ1, TAF1, TCERG1, TLN1, TNS1, TNS2, TNS3, TPM1, TSC1, UBC, USP6NL, VASP, VAV1, VAV2, VCAM1, WAS, WASF1, WASF2, WASF3, WASL, WIPF1, WIPF2, YES1, YLPM1, YWHAB
